Paper: PMC2758839
Gene lists read by software from the paper's tables and supplementary files (Rummagene). Names were converted to human gene symbols, whatever the organism studied; row order is not kept.

Column: 1472-6874-9-27-S1.DOC-5-Q_N
Caption: random sampling technique was applied, the first stage of which included random selection of **1**  Additional file 1Questionnaire on the study entitled "Survey on Attitude and Behavior towards premarital sex among college students of Kathmandu Valley". The questionnaire includes various aspects of information regarding premarital sex, risky sexual behavior, HIV, emergency contraception etc  Click here for file
Genes (11): F5, F9, ATP5PF, F12, F8, F7, F3, F11, F10, MAMLD1, F2
